Paper: PMC9010032
Source: Rummagene, which extracts columns of genes from supplementary tables. Genes are given as human symbols even where the study used another organism, and not in the table's order.

Column: DataSheet1.docx-1-Gene
Caption: Click here for additional data file
Genes (226): ACAA1, ACAD9, ADA2, ADAMTS9, ADGRL2, ADIPOQ, ADM, ADSL, AGAP2, AGPAT1, AKAP8, ALPK1, AMDHD1, ANAPC15, ARHGAP24, ARID5A, ARMC7, ARNT2, ASPRV1, ATP11A, ATP5MC2, ATP6V1G1, BCL2L14, BHLHE22, BUD31, C2orf42, C6orf47, CACNA1C, CACNA1D, CALD1, CAPN13, CD70, CDH23, CFAP46, CKAP5, CLCN7, CLIC1, CLIC5, COG2, COL13A1, CTBP1, DAB2IP, DACT2, DAXX, DBN1, DDRGK1, DNAI3, DORIP1, DPYSL2, DRG1, DSE, DUSP10, DUSP4, E2F7, EFNA3, EGFLAM, EIF4A1, EMC6, ENO1, EPHB6, EPHX3, EPRS1, EWSR1, EXT2, FBXO32, FCGRT, FCHO1, FEM1A, FGF9, FOXA1, FSTL4, FTCDNL1, FUT9, GAL3ST2, GATA2, GGA2, GLRB, GPR85, HABP2, HBM, HEBP1, HIVEP3, HLA-B, HLA-C, HLA-DQB2, HMGCR, HS3ST4, HSD3B7, HSPA13, IFFO1, IFNA2, IGSF9B, IL38, INPP5A, IPO8, IQSEC3, IRX3, ISY1, ITPR2, JAGN1, JPH3, KCNB2, KCNQ1, KGD4, KIF25, KIRREL1, LEFTY1, LMF1, LMTK2, LPP, MAP2K6, MAP3K3, METTL15, MFSD2B, MIB2, MRC2, MRPL10, MSANTD1, MSC, MSI1, MYO18A, MYOM2, MYT1L, NADK2, NCALD, NCOR2, NDE1, NLRC3, NOTCH1, NR4A2, NSG1, NT5DC2, NUBP2, NUMBL, OGA, OLA1, OLFM4, OSBP2, OTOS, P2RY1, PA2G4, PACSIN1, PCSK6, PGAP2, PIK3CG, PLCD1, PLEKHG1, POLR3H, PPM1G, PPM1L, PPP1R14C, PRKCZ, PROK2, PRRX1, PSMB9, PSMD9, PTPRN2, PXDN, QTMAN, RAP1GAP, RBM38, RBPMS2, RCBTB1, RERE, RFNG, RHOB, RPA1, RREB1, RUVBL1, SAMD5, SCAF11, SCFD2, SDK1, SDR9C7, SELP, SFRP1, SFXN3, SLC25A45, SLC29A1, SLC43A2, SLC71A1, SMOC2, SOX1, SPON1, SPOPL, SPTBN1, SRGAP3, STARD9, SUCNR1, SYNE2, TBC1D1, TBC1D30, TBCD, TBX20, TCP10L, TENM2, TESPA1, TEX29, TH, TLX1, TMEM52, TNFSF11, TNR, TOE1, TRIM26, TSLP, TTC34, TUBGCP3, TXN, UBD, UBTD2, USP3, VAMP2, VARS1, VPS37C, VPS53, WNK2, YTHDF1, ZC3H10, ZC3H7B, ZNF114, ZNF492, ZNF502, ZNF618, ZNF704, ZNF721
